Paper: PMC7414230
Gene lists read by software from the paper's tables and supplementary files (Rummagene). Names were converted to human gene symbols, whatever the organism studied; row order is not kept.

Column: 41467_2020_17742_MOESM4_ESM.csv--Unnamed_0
Caption: sequencing (scRNA-seq) was employed to reveal cellular transcriptome heterogeneity within the CardioCluster (Supplementary Fig. **1**)  Supplementary Data 1
Genes (823): BGN, UBL5, DDX46, LAMP2, MLLT11, COX6C, ATP2B1, ZFP36, ANKRD18B, MAP1B, CD59, YPEL3, CD44, SSH1, LPXN, HES4, MLXIP, CCNL1, ARPC1B, NR3C1, TYMP, ITGAV, DYNLL1, RBM8A, CXCL6, COX7A2, PLTP, TCF4, CREB5, MT-ND3, PSMA7, RAB7A, SYNJ2, COL18A1, CHD9, SH3PXD2A, MPG, CFL1, ANTXR2, FAP, GOLIM4, GLIPR2, SRPX, FBLN5, ARHGAP22, FEZ1, AHNAK, NASP, OLFML2A, NINJ1, DUT, QSOX1, MSC, MEDAG, BLOC1S6, IGF2BP3, LBH, PXDN, RAB11FIP1, RGCC, COL6A2, CYP1B1, SERINC3, ID3, SWAP70, CTSA, CXCL8, WBP2, NFKB1, HIPK2, SETD5, PMEPA1, DAAM1, GPNMB, MAGI1, FAM241A, COL4A2, SAT1, DHCR7, MDFI, FKBP2, TSLP, SLC44A1, SLC39A6, TIMP1, SNRPG, BDKRB2, MSMO1, MMP14, PAPPA, CAVIN3, NPC2, PTPN12, HEXA, IL1B, KIF26B, SPTBN1, TPBG, PSD3, SEZ6L2, INSIG1, TFPI, IGFBP5, FCGRT, TMEM165, RDH10, HLA-C, NAV1, COXFA4L3, SLIRP, C1QTNF1, SULF2, SLC12A2, MRPL18, SERPINE2, B2M, BEX3, SEC62, NPPB, LRP1, ARMCX3, FBXO32, TNFAIP8, IL11, SNRPA1, NAMPT, SRSF9, MAFG, SSC5D, NLRP11, ANKRD36C, LIMD2, SORBS2, CTSC, BAZ2B, AHCYL1, GNAS, FAM114A1, CXCL3, RELB, MMP24OS, ITPRIPL2, LIMS1, ADGRL4, SLC25A51, XRCC4, IFNGR2, NIBAN1, FKBP5, ATOX1, CEBPB, IDI1, KRT82, MMP12, CCND3, FOXP1, ATP13A3, CYB5D2, CDH2, DCN, MMP23B, ANGPTL2, DUSP6, RBMS1, CST3, NCOA7, MDK, SPATS2, COL1A1, DRAP1, INAFM1, NDUFA1, CD276, SQLE, CDKN1A, APP, TUBB1, EGR1, ORAI3, GPR4, PIGT, UBE2E3, TNFRSF11B, HSPB7, ENAH, ANTXR1, EFHD2, HLA-A, RAMP1, NEU1, TGIF1, ADAM17, BAG1, AFF4, SESN3, ATF3, TNIP1, TMEM59L, DDX5, TCEAL9, ODF2L, CD47, ZNF281, NOTCH3, N4BP2L2, RPS26, DPYSL2, INSR, CTSL, FTH1, RPL39L, GSTM3, ABCA1, DSE, CCNA1, TUSC3, HLA-B, REL, PLAU, MRAS, ZMAT3, CMC2, DNAJC3, WTAP, SELENOS, PPIC, LAMP1, CPE, BANF1, HLA-E, ATP6V1E1, KLF4, AKAP9, VAPA, ERLEC1, HOXB2, EMP1, SUMO2, LARP6, RNF145, GMNN, GTF3C6, ATP6V1F, SKP2, RAB31, MINDY2, STC1, RPS19BP1, COX7B, SH3KBP1, ORAI2, UPP1, ID1, KLF3, AMIGO2, SDF4, ANKRD11, DUSP11, CSF3, DAB2, IL6, CRIP2, SUSD6, H3-3A, CALM1, AKR1C1, GLS, IGFBP4, BTG1, WIPI1, SDF2L1, CCL2, SLC39A14, SNRPD3, AAK1, TCIM, COX17, SLC2A6, AHI1, RCN2, HNRNPDL, WDR11, MGLL, TGFBI, SMOC1, JUND, TMX4, NFKBIZ, SOX9, EPC1, CA12, FUS, NDUFB4, APOA1, CNBP, HNRNPR, PLEK2, TAGLN2, ERGIC3, SGMS1, C11orf96, JUN, CXCL1, DAXX, NFIC, MAP4K4, FOSB, GNG11, MAST4, CAMK2N1, NMB, STK38L, GSTO1, JARID2, TUBA1A, POU2F2, TMEM132A, VAMP5, PTPRN, IFITM2, LASP1, PLLP, TIPARP, ITM2B, PTOV1, P4HB, GPC6, HSD11B1, CPA4, AGTRAP, VCAN, GADD45GIP1, ATP1B1, SMAD6, TEAD2, FSTL3, ZCCHC24, RPL26L1, ELOB, FURIN, GRINA, RHOQ, S100A4, COX6B1, C5orf24, PGM2L1, SMIM14, KRT72, GNPNAT1, RPL7L1, HMGA2, SELENOM, ZNHIT1, CAST, DNAJC1, RAB27B, ZC3H12A, NDUFA13, RAC1, TCF25, PDGFRB, ERH, IER3, C12orf57, TMEM59, P4HA1, FAM89B, FADS1, OS9, CPD, WDR83OS, SMAD7, FDFT1, CTNNB1, BRK1, PCMTD1, GRN, CLDN14, PLXNA4, TMEM41B, EVA1B, SLC25A4, OLFM2, PRXL2A, MRC2, COL3A1, KMT2E, IL6ST, NUCB1, PAM, PSAP, RHOBTB3, MT-CYB, OAF, MRPS34, SARAF, RABAC1, SCG5, NES, IRAG1, TGM2, MFGE8, GREM1, HMGCR, ATP6AP1, PGD, GPX4, SUB1, COX5B, RAB13, CD63, CXXC5, WSB1, SLFN5, RND3, MYADM, PHLDA1, SKIL, KLHL5, PID1, NUMB, SYT1, TMED10, IL32, YWHAH, DPP7, QPCT, TGFBR2, TNFAIP3, SPNS1, SMC3, ANKRD28, ITGA11, CISD2, CTSD, IL4R, EMC10, CYBA, PLAT, DHRSX, CARHSP1, TPST1, COL6A3, SQSTM1, LPP, CSNK1E, GBE1, ADD3, PLAUR, OLFML3, EIF5, LMO4, TSC22D1, FAM174A, PTPRE, CLMP, USP11, IL33, ATP6V0B, RRAGC, VEGFA, LMAN2, ITM2C, NFE2L2, ANKS6, ATP6V1G1, SDCBP, IDS, PIEZO2, DTWD1, CHPF, BBLN, ABRACL, PLPP1, COL1A2, ALKBH7, PTGFRN, PRKAR1A, XIAP, IL1R1, ROBO1, NECTIN3, A4GALT, INHBA, BMP2, LRP10, FBN1, PLA2G4A, BMERB1, RB1CC1, UNC5B, MAN1A1, BTG3, FADS2, MSRB2, WLS, SRD5A3, PRAF2, SELENOH, POLD4, CREG1, SELENOK, CYSTM1, SOD2, SOX4, TRPS1, COL4A1, CITED2, RGS5, RBM39, PDGFRA, DDAH2, RUNX1, GARS1, FBLIM1, WWTR1, PTGS2, MRPL15, PNISR, ANKRD12, SLC16A3, KLF9, COL7A1, CD81, DCBLD2, NR1H2, MPC2, PDLIM3, LTBP1, ADAM19, PDAP1, MAGED2, HTRA1, ARID4B, LMOD1, SCAND1, ERG28, JUNB, ACADVL, MARCKSL1, TIMP2, TSPAN13, B4GALT1, MAP1LC3B, CCDC74A, FDPS, ARPC5L, NBPF10, CTSB, S1PR3, ID4, LIMS2, TMBIM6, UBALD2, HIF1A, GJA1, UBE2B, CXCL12, TMEM205, SNRPB2, PLEKHO1, DTD1, ZEB2, SPAG9, YIPF3, NR4A2, PRNP, CERCAM, PRRX2, SAT2, TNFAIP6, LAPTM4A, FTL, VMP1, TNRC6B, LAMC1, EMC6, ITGA2, FKBP8, MARCKS, RBM17, FGF2, CD82, SPARC, BCAT1, LOXL2, NBL1, UBXN6, SERINC1, BEX1, STARD10, GABARAPL2, LMCD1, PIN1, IGF2R, COA6, SCARB2, JAK1, TPP1, LEPROT, COMMD6, ARHGDIA, ATF6B, YIPF5, ATP6AP2, HBP1, PDIA4, LGALS3, TACC1, RGS20, MSRB3, AFDN, APCDD1L, MAP3K2, DEPP1, LYPLA1, PODXL, TTC31, NHERF2, SCD, PRDX5, MMP2, MGST3, EGFL7, ASNS, POLR2J3, NFKBIA, ZNF428, GTF2A2, PGM1, ID2, PDCD5, TAPBP, MME, SRP14, TMEM179B, YIPF4, GLIS3, ZFAND5, SPON2, GDF15, PTGES, ATF4, AHR, NQO1, GLTP, SNX9, APLP2, MYO10, FKBP1A, KTN1, SERF2, DNPH1, SRI, ZWINT, ZFP36L1, TXN, GFPT2, SLC7A5, PFDN5, TFDP1, RAB11B, C3, SNRPC, KLHL24, IRF2BPL, EIF5A, CRABP2, BNIP3L, BRI3, MPZL1, TPR, LHFPL2, MGP, DDX17, MMP1, F2RL1, NDUFS5, S100A13, KRAS, WNT5A, MBD4, RNF24, ST3GAL1, ALDH2, ZMYM2, BMPR2, TMEM208, H3-3B, AKAP13, RALA, CEBPD, NRP1, HEBP2, FGF7, CTHRC1, CLIC1, FN1, TMEM258, CCNI, TGFB1, APOE, GPRC5A, GNG12, HECW2, PNPLA8, DBI, DNAJB9, SPG21, C1R, SRSF5, RAD23A, SLC25A37, UBXN4, GPX7, RNPS1, RARRES2, TRAM1, PTPRK, HMGXB3, CD164, MXRA7, MVD, MANF, FNDC3B, MAP1LC3A, KCTD20, JMJD1C, KLF6, PLIN2, LDB2, BAMBI, IL24, CNPY2, LY6K, ARHGEF40, SOX6, BSDC1, MRPL14, ATXN1, ZNF503, LIMCH1, PPP1R14B, FYN, MMD, CYTH2, BSG, LIF, BMP1, PLD3, C1S, IGF2, SSR4, LRPAP1, VGLL4, LRRC4B, CYGB, MT1X, FOXO3, HMGCS1, ITGA1, RAC2, GOLGB1, EIF3D, ELOC, FA2H, ATP6V0E1, COPZ2, LIPG, SH3GLB1, DIRAS3, SLC7A11, ARPC2, NICOL1, CMTM6, COL6A1, HS2ST1, TFPI2, PARP11, CDH6, FKBP10, PPFIBP1, NFE2L1, PPP1R15A, IGFBP7, SYNPO2, OSTC, PHLDB1, ITGB1, POLR2F, DPYSL3, HHEX, H2AJ, COL16A1, SLC38A2, EPHX1, TENT5A, MCFD2, MEIS1, EMILIN1, YPEL5, RHBDD2, PITPNC1, RDH11, TPD52L1, KLF13, SREBF2, SPHK1, ROR1, NT5E, AKR1B1, CHMP4B, CTSF, GABARAPL1, F2R, CRLF1, MFAP2, PNRC1, FOS, TPST2, PHLDA2, LDLR, KDSR

Column: 41467_2020_17742_MOESM4_ESM.csv--gene
Caption: sequencing (scRNA-seq) was employed to reveal cellular transcriptome heterogeneity within the CardioCluster (Supplementary Fig. **1**)  Supplementary Data 1
Genes (1185): APP, SULF2, DDIT4, POLR1G, PTGFRN, PDLIM3, MLLT11, FAM43A, A4GALT, ADISSP, LRRC17, JUND, GABARAPL1, AFF4, RPL10A, THBS2, CCN2, CD47, ZMYM2, SRGN, PMEPA1, RAB31, SORBS2, LY6K, GMNN, CAV1, CTSA, NDUFA13, EFEMP1, KCTD20, BTG3, TMBIM6, MT-ND5, TCF4, EMC6, ERGIC3, NPPB, ST3GAL1, CTSL, MAP1LC3B, PXDN, DBI, CEMIP, DSTN, LOXL1, GOLGB1, C3, MRPS12, MMP24OS, FKBP8, IRAG1, NUAK1, CNPY2, FN1, SOD2, VAPA, RGS20, SNRPD1, BEX1, HMGN2, DPYSL2, MSRB3, NFKBIA, RPSA, OSTC, DCN, NOTCH3, IL11, NFIC, CD164, PHLDA2, TMPO, MT1E, TMX4, RPL22L1, SETD5, GPR4, NINJ1, KRT18, CXCL3, ATP6V1G1, RPS21, MSC, CYB5D2, FAH, SLFN5, COL4A1, MYADM, SSR3, TMEM59, CKS1B, LRRC59, CSRP2, TNFAIP6, TGFBI, TAPBP, TMEM208, TYMP, LRPAP1, CXCL6, YPEL3, QPCT, ARHGDIB, APOA1, CA12, PCMTD1, EDN1, MKI67, PAM, PTPRE, HMGB2, LOXL2, C12orf57, FOXO3, NHERF2, ORAI3, BTG1, DNAJC9, KRAS, TMEM41B, COL6A3, FGF2, GPRC5A, RPS12, KLF3, IGF2, TPR, PRRX2, FABP5, TMEM160, FLNA, C1QBP, FBXO32, ODF2L, SNCA, RPL8, NAV1, SKA2, SKIL, PYCR1, LIMS1, TGIF1, ID2, WBP2, MCFD2, C1QTNF1, MT2A, AKR1B1, PNRC1, LAMA4, DPP7, CCNI, ATP6V1E1, NPM3, LSM7, NFE2L2, MDK, CYTH2, SRSF5, TMED10, PFDN5, SSRP1, IGFBP3, LASP1, HHIP, CTHRC1, GNAS, KRT19, JARID2, CLIC1, BAG1, PTGES, GTF2A2, S1PR3, SELENOK, ELOB, SLC38A2, PLPP1, MLXIP, CLMP, DKK1, SMC4, S100A4, PHLDA1, NUCKS1, ASNS, STOML2, SLC39A14, KCTD12, PSIP1, RARRES2, TNRC6B, AHNAK, SYNJ2, RHOQ, BLOC1S6, COL16A1, MT-CYB, LBH, POLR2F, H2AX, SET, AOPEP, MARCKS, TRPS1, DDAH2, AFDN, SRD5A3, UBE2N, TPBG, KLF9, KLHL24, CRIM1, JUN, NAMPT, TP53I11, PALLD, CXCL12, CKS2, PRSS23, RBMS1, F2RL1, LSM4, HES4, ZMAT3, CENPW, WNT5A, GABBR2, PLIN2, RAB13, PTX3, CTSC, PPP1CC, COL18A1, NME1, IL6ST, NMB, VMP1, WDR1, HSPD1, HOXB2, HEXA, PTPN12, HNRNPDL, DNAJB9, DLC1, CCND3, CEP55, EIF3D, MRAS, NEXN, UBXN4, PID1, PITPNC1, PLA2G4A, DHRSX, CKAP2, SOX9, CALM2, FBN1, PTGIS, DDX5, BSDC1, RBM39, SMIM14, IDS, DCBLD2, ZCCHC24, MMP14, GPNMB, XIAP, COL7A1, HELLS, FAP, DNAJC1, RBP1, SERPINE2, SPOCK1, TTC3, SQSTM1, THBS1, PPP1R14B, CENPN, GSTO1, SPON2, BSG, RNPS1, RPL7L1, SELENOH, PDAP1, CNBP, CMC2, JMJD1C, DPYSL3, EMC10, CRLF1, MBD4, PDGFRA, CRIP2, TMEM258, P4HA1, SELENOW, YIPF5, DUSP1, GPATCH4, ENO1, LMCD1, PHGDH, CDKN3, ATP5MC1, CRYAB, MRC2, LRP10, HMGA2, NES, RGCC, RGS5, PODXL, MGST3, SUMO3, EPHX1, MAP3K7CL, TUBA1A, LRRC4B, CTSB, SOX6, DTWD1, LHFPL2, RPS15, RBM17, RAC3, BRK1, RAC2, PRSS3, SULT1E1, DUSP6, COL6A2, PHLDB1, ERLEC1, IGF2R, CUX1, INSIG1, SIVA1, MRTO4, F2R, LIMCH1, MYBL2, JAK1, ZEB2, UBL5, AXL, CACYBP, U2AF1, MINDY2, IL32, TXNRD1, COX20, LGALS1, CCNL1, BGN, SLC7A11, SQLE, GINS2, PTPRN, ECSCR, DIAPH3, CXXC5, COL5A1, CAVIN3, GPX1, RAB27B, ARPC5L, FHL2, ANKRD12, PRDX5, NT5E, CREB5, G0S2, H2AZ1, CYC1, ANP32E, MFGE8, DHRS3, LMO7, VCAN, HS2ST1, RUNX1, LGALS3, FKBP1A, GRN, PRELID1, P4HB, FLOT1, COX17, FBLN2, DIRAS3, AHI1, CTNNB1, TMEM132A, SNRNP25, CAV2, S100A6, POP7, NTMT1, CDH11, ADAM17, BZW1, SH3GLB1, ADGRL4, MAST4, FOXP1, MYH9, EDIL3, TSLP, STC2, ERH, UPP1, ADAM12, IL24, SWAP70, TIMP3, SH3PXD2A, DDX46, SNRPF, MDFI, IGFBP6, ADD3, SRI, LUM, LAMP1, USP1, PRC1, TCIM, GTF2H5, RHOBTB3, REXO2, CD9, MYH10, JUNB, ZNF281, ARHGAP29, DDAH1, GLTP, NUCLEOLIN, PARP1, THY1, BEX3, PCLAF, DHCR7, ZFAND5, TPST2, ELOC, FBLIM1, IGF2BP3, TPD52L1, NQO1, CCN1, TPM3, ATP6AP2, KDSR, LRP1, ANTXR1, MARCKSL1, CCND1, NFKBIZ, HTRA1, CPA4, PHF19, TIMP2, TACC1, MPZL1, DAXX, VAMP5, ITGA2, PLEK2, NPM1, KIF26B, MRPL23, CORO1C, FYN, TNFAIP3, ERG28, RGS10, SPG21, CD59, SDF4, PSAT1, RPS2, GDF15, COX7B, ECI2, IL33, CHD9, TCF25, NUMB, SULT1B1, RSL1D1, RPL26L1, RHOB, MMD, CAST, CTSF, ITGAV, ARHGEF40, PRKAR1A, SNX9, MRPL51, GOLIM4, AMIGO2, SLC25A4, LYPD1, PSD3, CISD3, AKR1C1, PLAU, SRPX, DEPP1, DNPH1, ACTN1, NUPR1, CENPK, AAK1, CDH2, SNRPE, CYCS, MXRA7, EVA1B, APLP2, PAWR, GBE1, COX7A2, H2AZ2, CEBPB, RCN2, SRSF2, RDH10, CHPF, TPM2, C5orf46, RAMP1, LTBP1, TIPARP, HACD1, CSNK1E, PSMA7, HSD11B1, PSAP, HLA-A, PLK2, RBM3, ID4, GTSE1, ATP2B1, IGFBP7, RPL39L, HES1, TPX2, EFHD2, HMGB3, FKBP5, CAVIN1, ORAI2, OLFML2A, CCDC80, DTD1, PLAT, STK38L, PTGES3, LIF, ZWINT, SDCBP, KLHL5, COTL1, IFNGR2, SEMA5A, ATAD2, CLDN14, LSM5, SMOC1, UBE2C, NNMT, SPATS2, NEU1, SMURF2, BRI3, RRM2, ZFP36L1, TEAD2, SYNPO, UBE2S, NDUFAF8, SERPINH1, RELB, DCTPP1, GTF3C6, LAPTM4A, HSPB7, CLMB, GLRX, NDUFS5, GPX7, CNN2, QSOX1, COA6, ADAM19, COL5A2, PPIC, MEST, PLEKHO1, C1R, VEGFA, ODC1, CCNA1, BDKRB2, ANGPTL2, TENT5A, COL8A1, TUBB4B, LEPROT, CCL2, GLIPR2, HNRNPR, SNU13, DYNLL1, YPEL5, COX6B1, KLF13, YWHAH, NBL1, CTSD, FTH1, MAP1B, ARID5B, CD276, BCAT1, COPZ2, B2M, EEF1A1, IL6, ATF3, CDKN1A, HSP90AB1, LOX, MPG, EIF5A, CD82, XRCC4, SNRPG, SLC25A5, C1S, SERINC1, C5orf24, DRAP1, TXNL4A, NBPF10, CCDC85B, AGTRAP, DUT, STMN1, PNISR, BOLA3, SYT1, RBM8A, SDF2L1, HHEX, FTL, RPS23, BANF1, RPL14, FOSB, LSM3, CCDC50, MRPL20, GLIS3, GREM1, S100A10, C11orf96, MSMO1, BAMBI, SLIRP, SLC39A6, UBXN6, ITPRIPL2, NDUFA1, PFKP, ATP1B1, SAT2, RRAS2, HNRNPD, CDC20, PCGF5, MEDAG, PTOV1, TOMM22, OAF, RPS20, GPX4, CD44, SERF2, KPNA2, LAMP2, RPL12, ROR1, COL6A1, ITM2C, CD81, MRPL15, FOS, H3-3B, KRT8, C12orf75, TUBB, MMP23B, MFAP5, EBNA1BP2, RHBDD2, COX6C, SPHK1, NIBAN1, UBALD2, FURIN, PGM1, EMP1, PPM1G, S100A16, SCD, NR1H2, FADS1, ITGB1BP1, WWTR1, CERCAM, HLA-B, IL4R, CPE, EFEMP2, RAB3B, CDKN2B, MAN1A1, MZT1, HNRNPA2B1, MGST1, SSC5D, RDH11, SRSF3, GAS6, SPARC, PGM2L1, HECW2, STARD10, COX5B, FDPS, SESN3, RABAC1, CALD1, ATF6B, NRP1, CHMP4B, SEC62, CCDC74A, RPL36, RAN, TMEM165, CITED2, ATP6V0B, PA2G4, TUBB6, VIPR1, LARP6, PNPLA8, MRPL14, ARPC1B, HLA-E, SLC12A2, HLA-C, MMP1, CALM1, ACTG1, ANKRD18B, AHR, NR3C1, SNRPA1, TIMP1, FUS, PFN1, POSTN, CXCL1, TMEM205, LMOD1, ITM2B, PRNP, CPD, HIPK2, PIGT, POU2F2, UBE2E3, SCARB2, IRF2BPL, SUB1, IL1B, ATXN1, IGFBP5, GRINA, LMO4, NHP2, TFDP1, PDGFRB, RAC1, MT1X, MRPL12, RAB11B, SPNS1, ZFHX4, SSR4, ATP6V1F, ZNF428, CENPF, RNF145, POLD4, MPC2, ENAH, ID1, TMEM14B, WLS, KLF6, MAP4K4, LPXN, EMILIN1, NASP, BMP1, POLR2J3, TOMM40, SARAF, CNN1, TSC22D1, PDCD5, SULF1, GJA1, MGLL, HMGCS1, ALKBH7, PDLIM5, TPST1, OLFML3, MAFG, CDH6, ANXA2, LMAN2, IL1R1, APCDD1L, HIF1A, SLC16A3, BNIP3L, MEIS1, ANKRD36C, POLR3K, NFKB1, PRXL2A, VEPH1, SUMO2, AKAP12, KTN1, TGFB1, ITGA1, EGFL7, PIEZO2, YES1, TMSB4X, CAPN2, SH3KBP1, DEK, SRRM1, FAM241A, PDLIM2, MFAP2, ABRACL, CCNB1, SRM, IFITM3, MAP3K2, SPAG9, HEG1, ANPEP, CISD1, PGD, TGFBR2, TMSB10, H3-3A, ALDH2, SLC7A5, ASPH, FSTL3, ARPC2, TNFRSF11B, MYO10, H2AJ, HRAS, RPS27A, FAM89B, HMGCR, ARHGAP18, IER3, IDI1, NUCB1, EIF3F, PDIA4, FAM114A1, RPS19BP1, CARHSP1, ANKRD28, H4C3, INHBA, GSTM3, SNRPC, TNS1, PTMA, SRSF9, VIM, C1orf198, RAB11FIP1, CRABP2, IFI27L2, LIPG, CD63, MAP1LC3A, SMAD7, LPP, ZNF503, MYL9, YIPF3, DDX17, AKAP9, CYBA, IFITM2, FAM174A, MAD2L1, DAAM1, FSCN1, KMT2E, NDUFB4, ITGB1, SEC14L1, SELENOM, TOP2A, HSP90AA1, PPP1R14A, SAT1, NREP, ITGA11, SVIP, PLS3, FGF7, ITGA10, ZFP36, PPFIBP1, LIMA1, CMTM6, RPL35, FILIP1L, FKBP2, GNPNAT1, MGARP, PTTG1, SCG5, RPS18, ENC1, BMERB1, MRPS34, MME, RPL28, GYPC, PAPPA, MRPL52, DSP, KRT7, SMAGP, COPS6, TNIP1, EPAS1, WDR83OS, CFL1, GADD45B, RRAGC, COMMD6, MT-ND3, APOE, CAMK2N1, LYPLA1, FKBP10, GADD45GIP1, FLNC, ZC3H12A, MANF, AKAP13, ACADVL, ANTXR2, SCAND1, OXTR, TMEM59L, LDB2, LIMS2, B4GALT1, MAGI1, AURKAIP1, ATP6AP1, COL3A1, TPM1, GAPDH, NECTIN3, HSPE1, OS9, PCDH10, TCEAL9, CREG1, INSR, DSE, RANBP1, JPT1, MAGED2, FBLN5, TAGLN2, COXFA4L3, CST3, TXN, EPC1, LAMC1, CISD2, PLD3, GLS, GPC6, RAB7A, UNC5B, CXCL8, SELENOS, SRSF7, EIF5, SMC3, ATF4, NME4, SMS, MSRB2, HMGXB3, BMPR2, CYGB, IGFBP4, PRAF2, ABCA1, HNRNPAB, MTHFD2, SPTBN1, TPP1, GFPT2, KLF4, WIPI1, HMGB1, NOP56, TMEM179B, SEZ6L2, CYSTM1, ZNHIT1, TSPAN13, OLFM2, NF2, RAD23A, RPL7A, CLSPN, PLXNA4, PLP2, MVD, MGP, STC1, LDLR, ATP13A3, CSRP1, PLAUR, ARID4B, LSM2, PLTP, HEBP2, SNRPB, TNFAIP8, WTAP, NPC2, COL1A1, FCGRT, TFPI, ARHGAP22, SOX4, LIMD2, CCNA2, SERINC3, HMGA1, SERPINE1, MRPL18, FEZ1, FBL, ROBO1, TFPI2, FADS2, INAFM1, ARMCX3, EIF2AK4, SRP14, TUBA1B, FDFT1, FSTL1, GATA6, ID3, GABARAPL2, AHCYL1, ARHGDIA, GNG11, HNRNPC, TGM2, MMP2, TRAM1, RNF24, DTYMK, NLRP1, SNRPD3, SREBF2, SLC2A6, CLDN11, TUSC3, N4BP2L2, DNAJC3, RND3, COL1A2, NR4A2, SERBP1, SUSD6, UBE2T, DNMT1, FHL1, PPP1R15A, TYMS, STAT1, EGR1, COL4A2, PTGS2, GNG12, VGLL4, ACTA2, REL, RALA, WSB1, CEBPD, S100A13, BIRC5, NCOA7, NFE2L1, BMP2, BBLN, NUSAP1, SMAD6, ANP32B, TAGLN, TM4SF1, ATOX1, DDX21, DAB2, UBE2B, HBP1, ATP6V0E1, TK1, CSF3, SSH1, NICOL1, TIMM13, EIF4EBP1, FNDC3B, YIPF4, CYP1B1, CENPV, ANKRD1, FGF5, RB1CC1, CEP170, SLC25A37, SLC44A1, HAPLN1, PTPRK, PIN1, BAZ2B, RGS4, TUBA1C

Column: 41467_2020_17742_MOESM5_ESM.csv--Unnamed_3
Caption: multiple categories including stem cell-relevant factors (KLF4, NOTCH3, LIF, JAK1, SMAD7, BAMBI), adhesion/extracellular-matrix molecules (integrin-α**2**)  Supplementary Data 2
Genes (88): ITM2B, APP, MXRA7, C3, MGP, NFKBIZ, MEDAG, TMEM59, ID3, RARRES2, NR3C1, ATP6AP2, CXCL1, CD47, COL6A2, EGR1, ANKRD12, CXCL12, YIPF4, COQ10B, ID2, FOSB, SAT1, FOS, MMP2, SERPINE2, DNAJB9, KLF9, ADD3, DDX5, COL3A1, PDGFRA, BTG1, H3-3A, IL6ST, KMT2E, LAMA4, VCAN, YIPF5, HTRA1, JMJD1C, GFPT2, ALDH2, COL1A1, CAVIN3, RAB11B, CCNL1, YPEL3, TAPBP, FKBP2, LRP1, JUNB, EMILIN1, AKAP13, JAK1, LAMP2, CCL2, SDC2, OS9, APOE, PHLDA1, GPX7, LAMC1, CYGB, PAM, CTSL, IER3, PSAP, IFRD1, NUCB1, JUN, PPP1R15A, TPST1, GABARAPL1, FCGRT, NFE2L2, NFKBIA, DCN, IGFBP5, ATF3, KLF6, VGLL4, GRN, DPYSL2, CTSB, ZFP36L1, COL6A1, B2M

Column: 41467_2020_17742_MOESM5_ESM.csv--Unnamed_4
Caption: multiple categories including stem cell-relevant factors (KLF4, NOTCH3, LIF, JAK1, SMAD7, BAMBI), adhesion/extracellular-matrix molecules (integrin-α**2**)  Supplementary Data 2
Genes (7): THY1, DEK, HMGB2, ARHGDIB, CCDC80, SMC4, HMGN2
